Source: Rummagene, which extracts columns of genes from supplementary tables. Genes are given as human symbols even where the study used another organism, and not in the table's order.

Genes (11): PLAC8, C7, C4A, C6, C9, BBS9, SUPT20H, C3, C2, C5, C12orf57
Column: 12967_2018_1409_MOESM1_ESM.docx-3-Cell_No
Caption: control. Three pairs of complementary DNA oligos for generating sgRNAs, listed in Additional file **1**  Additional file 1: Table S1. Oligonucleotides for generating sgRNA expression vectors. Table S2. Primers for genotyping and amplifying targeted GHR fragments. Table S3. Sequences of primers for the q-PCR amplification of GHR. Table S4. Summary of sgRNAs/Cas9-mediated GHR genotypes modified in single-cell colonies

Paper: PMC5828148
